Paper: PMC6332685
Source: Rummagene, which extracts columns of genes from supplementary tables. Genes are given as human symbols even where the study used another organism, and not in the table's order.

Column: 12967_2019_1776_MOESM1_ESM.xlsx-Additional_Table_S3-Gene_Symbol
Caption: probes separately from each gene expression profile. After data preprocessing, the expression matrices of **1**  Additional file 1. Additional tables
Genes (133): ABI3BP, ACTA2, ADAMTS5, ADAMTS9, ADAMTSL1, ADGRL3, AHNAK, AKT3, ANK3, ANTXR1, BICC1, BMPER, BNC2, C1orf198, C7, CA5B, CCBE1, CCDC80, CD109, CDH11, COL12A1, COL14A1, COL1A1, COL1A2, COL3A1, COL6A3, CRIM1, CRYAB, CXCL12, CYBRD1, DDR2, DPT, EDNRA, EEIG2, EFEMP1, EPHA3, EZH1, FBLN5, FBN1, FLRT2, FSTL1, GEM, GLT8D2, GPR176, GPRIN3, GPX8, GUCY1A1, HEPH, IGFBP5, IGFBP7, INPP4B, ITGBL1, JAG1, KCNA3, KITLG, LAMA2, LAMA4, LAMB1, LAMC1, LBH, LHFPL6, LPAR1, MAMDC2, MAML2, MAP1B, MAP2, MAP3K1, MARCKS, MEIS1, MFAP4, MGP, MMP14, MMP2, MSRB3, MYH9, NEO1, OGN, OPHN1, OXCT1, PAG1, PDE1A, PDE3A, PDGFRA, PDZRN4, PLA2R1, PLCXD3, PLEKHH2, PLXDC2, PMP22, PODN, PRELP, PRICKLE1, PRKG1, PTN, PTPN13, RBMS3, RERG, RGS4, RGS5, RHOJ, RNF150, RUNX1T1, SCN7A, SCRN1, SEMA3D, SEMA6D, SERPINE2, SGCD, SLCO3A1, SLIT2, SMOC2, SPARC, SRPX, STON1-GTF2A1L, SVEP1, SYT11, SYTL2, TANC1, TCF4, TGFB3, THBS2, TIMP2, TNC, TPM1, TRAF5, TRPC1, VIM, VLDLR, WDR17, WIPF1, ZEB2, ZFPM2, ZNF483
